Source: Rummagene, which extracts columns of genes from supplementary tables. Genes are given as human symbols even where the study used another organism, and not in the table's order.

Genes (7): PIK3CA, MDM2, CDK4, TP53, ESR1, BRCA2, GATA3
Column: 13058_2024_Article_1872.nxml-Table_1-List_of_genes_by_molecular_subtype

Paper: PMC11267671
